Gene lists read by software from the paper's tables and supplementary files (Rummagene). Names were converted to human gene symbols, whatever the organism studied; row order is not kept.

Genes (13): SIRT2, AARS1, SIRT3, G6PD, PKM, HDAC2, SLC5A12, SLC5A8, SLC2A3, EP300, SLC2A1, HDAC3, HDAC1
Column: 41420_2025_Article_2349.nxml-Table_1-Targets

Paper: PMC11842571
